Paper: PMC8527886
Source: Rummagene, which extracts columns of genes from supplementary tables. Genes are given as human symbols even where the study used another organism, and not in the table's order.

Column: mmc2.xlsx-RNA_panel-gene_symbol
Caption: Supplementary Table S5
Genes (525): ABL2, ADA, ADAM10, ADAM17, AFF3, AGPAT4, AHR, AIM2, AIRE, AKAP11, AKAP12, ANK3, ANPEP, ANXA1, ANXA5, AOAH, APOBEC3G, AREG, ARL4C, ATF6B, AURKB, B3GAT1, B3GNT5, BACH2, BANP, BATF, BATF3, BAX, BCL11B, BCL2, BCL2A1, BCL2L1, BCL6, BHLHE40, BIN2, BIRC3, BTG1, BTG2, BTLA, C2CD4A, C3, CARD16, CASP3, CASP5, CBLB, CCL1, CCL2, CCL20, CCL3, CCL4, CCL4L2, CCL5, CCNB1, CCND2, CCR1, CCR10, CCR2, CCR3, CCR4, CCR5, CCR6, CCR7, CCR8, CCR9, CD14, CD160, CD19, CD1C, CD2, CD200, CD226, CD24, CD244, CD247, CD27, CD274, CD28, CD300A, CD300LF, CD33, CD37, CD38, CD3D, CD3E, CD3G, CD4, CD40, CD40LG, CD44, CD48, CD5, CD52, CD6, CD63, CD69, CD7, CD70, CD74, CD80, CD86, CD8A, CD8B, CD9, CD96, CENPC, CFH, CHI3L2, CISH, CITED4, CLC, CLEC2D, CNOT2, COLQ, CORO1A, CR2, CRTAM, CSF2, CSF3, CST7, CTLA4, CTSD, CTSH, CTSW, CX3CR1, CXCL10, CXCL13, CXCL16, CXCL8, CXCL9, CXCR1, CXCR3, CXCR4, CXCR5, CXCR6, DAPP1, DDIT4, DEXI, DIXDC1, DOCK8, DPP4, DUSP1, DUSP2, DUSP4, DUSP5, DUSP6, EGR1, EGR3, ELF1, ENPP3, ENTPD1, EOMES, F2R, F5, FABP5, FAM174B, FANK1, FAS, FASLG, FBXO22, FBXO3, FCER1G, FCGR3A, FCRL3, FLI1, FNIP2, FOS, FOSB, FOSL1, FOSL2, FOXB1, FOXN3, FOXO1, FOXO3, FOXP1, FOXP3, FUT4, FYB1, FYN, GAPDH, GATA3, GBP4, GBP5, GEM, GFI1, GHR, GIMAP2, GIMAP5, GIMAP7, GLG1, GLIS3, GNLY, GPR171, GPR18, GPR183, GPR65, GZMA, GZMB, GZMH, GZMK, GZMM, HAVCR2, HIF1A, HLA-A, HLA-C, HLA-DMA, HLA-DMB, HLA-DPA1, HLA-DPB1, HLA-DQA1, HLA-DQB1, HLA-DRA, HLA-DRB3, HMGB2, HMMR, HNF1A, HRH4, ICA1, ICAM1, ICOS, ICOSLG, ID2, ID3, IER3, IER5, IFIH1, IFITM2, IFITM3, IFNA1, IFNG, IFNGR1, IFNGR2, IKZF1, IKZF2, IKZF3, IKZF4, IL10, IL10RA, IL12A, IL12RB1, IL12RB2, IL13, IL15, IL15RA, IL17A, IL17F, IL18, IL18R1, IL18RAP, IL1B, IL1R1, IL1R2, IL1RN, IL2, IL21, IL22, IL23A, IL23R, IL25, IL26, IL27, IL27RA, IL2RA, IL2RB, IL2RG, IL3, IL31, IL32, IL33R, IL3RA, IL4, IL4R, IL5, IL6, IL6R, IL6ST, IL7R, IL9, IL9R, IRF1, IRF2, IRF3, IRF4, IRF7, IRF8, IRF9, ISG15, ITGA2, ITGA4, ITGAE, ITGAL, ITGAM, ITGAV, ITGAX, ITGB1, ITGB2, ITGB7, ITK, JAK1, JAK3, JAZF1, JUN, JUNB, KAT2B, KBTBD7, KIR2DL1, KIR2DL4, KIR3DL1, KIT, KLF3, KLF5, KLRB1, KLRC1, KLRC3, KLRC4, KLRD1, KLRF1, KLRG1, KLRK1, KRAS, LAG3, LAIR2, LAMP1, LAMP3, LAP3, LAT, LAT2, LAYN, LCK, LCP2, LEF1, LGALS1, LGALS3, LGALS9, LIF, LILRA1, LILRA2, LILRB1, LILRB2, LILRB4, LITAF, LRP12, LRRC32, LRRFIP1, LRRN3, LTA, LTB, MAF, MAPK1, MCM2, MCM4, MKI67, MYB, MYC, MYO18A, NAMPT, NCAM1, NCEH1, NCOR2, NCR1, NCR3, NFAT5, NFATC1, NFATC2, NFKB1, NFKB2, NFKBIA, NFKBIZ, NINJ2, NKG7, NOTCH1, NR3C1, NR4A1, NR4A3, NRROS, NT5E, OAS1, ORMDL3, OSM, OTUD1, PALLD, PASK, PCID2, PCLAF, PCNA, PDCD1, PDCL3, PDIA4, PDIA6, PDPR, PECAM1, PFN1, PGM1, PIK3CG, PIK3IP1, PIM2, PMCH, POU2AF1, POU2F2, PPARG, PRDM1, PRF1, PSEN1, PTEN, PTGDR2, PTPN11, PTPN2, PTPN22, PTPN6, PTTG1, PTTG2, PYCR1, RAB27A, RAF1, RARA, RARB, RASGRP1, RBMS1, RBPJ, REL, RELA, RELB, RERE, RGS1, RORA, RORC, RTKN2, RUNX1, RUNX3, S100A10, S1PR1, SATB1, SELL, SELPLG, SEMA7A, SGK1, SH2B3, SIRPG, SKAP2, SLAMF1, SLC25A37, SLC2A3, SLC38A7, SMAD2, SMAD3, SNX10, SOCS1, SOCS2, SOCS3, SOCS4, SOX4, SPI1, SPOCK2, SPP1, STAT1, STAT3, STAT4, STAT5A, STAT6, TAGAP, TAP1, TBX21, TCF7, TGFB1, TGFB3, TGFBI, TGFBR2, TGFBR3, TGIF1, THEMIS, TIFA, TIGIT, TK1, TLR2, TLR9, TMUB2, TNF, TNFAIP3, TNFAIP8, TNFRSF13C, TNFRSF18, TNFRSF1B, TNFRSF25, TNFRSF4, TNFRSF8, TNFRSF9, TNFSF10, TNFSF11, TNFSF13, TNFSF13B, TNFSF14, TNFSF4, TNFSF8, TOP2A, TOX, TRAT1, TRIB2, TRPS1, TSC22D3, TSHZ2, TSPAN32, TSPAN5, TXK, TYK2, TYMS, UBASH3A, UBE2C, VNN2, VPS13C, VSIR, XBP1, XCL1, XCL2, YBX3, ZAP70, ZBED2, ZBTB16, ZBTB32, ZEB2, ZFP36L1, ZFP36L2, ZNF165, ZNF26, ZNF292, ZNF462, ZNF683

Column: mmc5.xlsx-cluster_1_markers-Gene_Marker
Caption: Supplementary Table S8
Genes (87): ANXA1, ANXA5, APOBEC3G, BCL2A1, BIN2, BIRC3, CCL4, CCL5, CCR7, CD28, CD3D, CD3E, CD4, CD44, CD52, CD6, CD63, CD69, CD7, CD74, CD8A, CD8B, CLEC2D, CORO1A, CST7, DOCK8, DUSP2, DUSP4, DUSP5, FYN, GAPDH, GFI1, GPR183, GZMA, GZMB, HLA-A, HLA-C, HLA-DPA1, HLA-DPB1, HLA-DQA1, HMGB2, ICOS, ID2, IFNG, IL2RB, IL2RG, IL32, IL6ST, IRF1, IRF4, ITGA4, ITGAE, ITGAL, ITGB7, JAK1, KLRK1, LAG3, LAMP1, LAP3, LCK, LCP2, LGALS1, LITAF, NCOR2, NFKBIZ, NKG7, NR4A3, PASK, PCNA, PDCL3, PFN1, PTPN22, RGS1, RUNX3, SELPLG, SGK1, STAT4, STAT5A, TAGAP, TAP1, TIGIT, TNFAIP3, TNFRSF1B, TRAT1, TYK2, XCL2, ZFP36L1

Column: mmc5.xlsx-cluster_2_markers-Gene_Marker
Caption: Supplementary Table S8
Genes (89): AHR, ANXA1, ANXA5, APOBEC3G, BAX, BIRC3, BTG2, CCL3, CCL4, CCL5, CD3D, CD3E, CD4, CD44, CD5, CD52, CD63, CD7, CD74, CD8A, CD8B, CLEC2D, CORO1A, CRTAM, CST7, CTLA4, CTSW, CXCR6, DUSP1, DUSP2, DUSP4, FOS, FOSB, GAPDH, GFI1, GNLY, GPR18, GPR183, GZMA, GZMB, GZMH, HLA-A, HLA-C, HLA-DMA, HLA-DPA1, HLA-DPB1, HLA-DQA1, HLA-DRA, HMGB2, ICOS, IER5, IFNG, IL2RG, IL32, IRF4, ITGAE, ITGAL, ITGB2, ITGB7, JAK1, KLRB1, KLRK1, LAG3, LAMP1, LAP3, LCK, LGALS1, LITAF, MYC, NAMPT, NFKBIA, NKG7, PDCL3, PDIA6, PFN1, PIM2, PRF1, PTPN22, RUNX3, SELPLG, SPOCK2, STAT5A, TAP1, TBX21, TIGIT, TNFRSF1B, TRAT1, XCL2, ZFP36L2

Column: mmc5.xlsx-cluster_3_markers-Gene_Marker
Caption: Supplementary Table S8
Genes (81): AHR, ANXA1, BCL2A1, BTG2, CCL3, CCL4, CCL5, CCND2, CD4, CD5, CD6, CD63, CD69, CD7, CD74, CD8A, CD8B, CLEC2D, CST7, CTLA4, CTSW, DOCK8, DUSP1, DUSP5, EGR1, ELF1, FAS, FOS, FOSB, FYN, GPR18, GZMA, GZMB, HLA-DPA1, HLA-DPB1, ICOS, ID2, IER5, IFNG, IFNGR1, IL18RAP, IL2RB, IRF4, ITGAE, ITGB2, ITK, JAK1, JAK3, JUN, KLRK1, LAG3, LAT, LGALS1, LITAF, MYC, NCOR2, NFKBIZ, NR4A1, NR4A3, PDCL3, PIK3IP1, PIM2, PTPN22, RGS1, RUNX3, S100A10, SGK1, SLC2A3, SPOCK2, STAT4, TAGAP, TBX21, TGFBR2, TIGIT, TNFAIP3, TRAT1, TSC22D3, VSIR, XCL2, ZFP36L1, ZFP36L2

Column: mmc5.xlsx-cluster_4_markers-Gene_Marker
Caption: Supplementary Table S8
Genes (70): ANXA1, APOBEC3G, BAX, BCL2A1, BHLHE40, BIRC3, BTG2, CCL4, CCL5, CD3D, CD4, CD5, CD6, CD63, CD7, CD74, CD8A, CORO1A, CST7, CTLA4, DUSP1, DUSP4, ELF1, FAS, FOS, FOSB, GAPDH, GPR183, GZMA, GZMB, HLA-DPA1, HLA-DPB1, HMGB2, IER5, IFITM2, IFNG, IL23R, IL32, IRF4, ITGAE, ITGAL, ITGB2, ITGB7, JAK3, KLRK1, LAT, LCK, LGALS1, LITAF, NAMPT, NCOR2, NFKB1, NFKBIZ, NKG7, NR4A1, NR4A3, PDCL3, PIK3IP1, PIM2, PTPN22, RGS1, SPOCK2, TAGAP, TAP1, TNFAIP3, TNFRSF1B, TSC22D3, TYK2, XCL2, ZFP36L1

Column: mmc5.xlsx-cluster_5_markers-Gene_Marker
Caption: Supplementary Table S8
Genes (77): AHR, ANXA1, ANXA5, APOBEC3G, ARL4C, BATF, BHLHE40, BIRC3, CCL20, CCL4, CCL5, CD2, CD3D, CD4, CD44, CD48, CD52, CD6, CD7, CD8A, CD8B, CST7, CTLA4, CTSH, CXCR4, CXCR6, DUSP1, DUSP4, DUSP5, ELF1, FOS, FOSB, FOXO1, GFI1, GZMB, ICOS, ID2, IER5, IL18RAP, IL27RA, IL2RB, IL2RG, IL32, ITGA4, ITGB2, ITGB7, ITK, JUN, KLRB1, KLRK1, LGALS1, LGALS3, LITAF, MYC, NCOR2, NCR3, NFKBIZ, NKG7, NR4A1, NR4A3, PCNA, PFN1, RBPJ, RGS1, RUNX3, S100A10, SGK1, SIRPG, SLC2A3, SPOCK2, TIGIT, TNFAIP8, TRAT1, TSC22D3, XCL2, ZFP36L1, ZFP36L2

Column: mmc5.xlsx-cluster_6_markers-Gene_Marker
Caption: Supplementary Table S8
Genes (100): AHR, ANXA1, ANXA5, APOBEC3G, ARL4C, BAX, BCL2A1, BHLHE40, CCL4, CCL5, CCR7, CD2, CD37, CD3D, CD3E, CD48, CD5, CD52, CD63, CD69, CD7, CD74, CD8A, CD8B, CLEC2D, CORO1A, CST7, CTLA4, CXCR4, DUSP2, DUSP4, DUSP5, FAS, FYN, GAPDH, GZMA, GZMB, HLA-A, HLA-C, HLA-DPA1, HLA-DPB1, HMGB2, ICOS, ID2, IER5, IFNG, IL10RA, IL27RA, IL2RB, IL2RG, IL32, IL4R, IL6ST, IRF4, ITGA4, ITGAE, ITGAL, ITGB2, ITGB7, JAK1, JAK3, JUN, JUNB, KLRB1, KLRK1, LCK, LCP2, LEF1, LGALS1, LITAF, MYC, NAMPT, NFKB1, NFKBIA, NKG7, NR4A3, PCNA, PDCL3, PFN1, PIK3IP1, PTPN22, RGS1, RUNX3, S100A10, S1PR1, SELL, SGK1, SLC2A3, STAT4, STAT5A, STAT6, TAP1, TGFBR2, TIGIT, TNFAIP3, TNFRSF1B, TRAT1, TYK2, XCL2, ZFP36L1

Column: mmc5.xlsx-cluster_7_markers-Gene_Marker
Caption: Supplementary Table S8
Genes (167): ADA, ANXA1, ANXA5, APOBEC3G, ATF6B, AURKB, BATF, BAX, BCL2A1, BHLHE40, BIN2, BIRC3, BTG1, BTG2, CASP3, CCL20, CCL3, CCL4, CCL5, CCNB1, CCR5, CD160, CD2, CD244, CD37, CD3D, CD3E, CD3G, CD44, CD48, CD52, CD6, CD63, CD69, CD74, CD8A, CD8B, CLEC2D, CORO1A, CRTAM, CTLA4, CTSD, CTSH, CTSW, CXCR4, CXCR6, DUSP1, DUSP4, DUSP5, EGR1, ENTPD1, FLI1, FOS, FOSB, FYB1, GAPDH, GBP4, GBP5, GFI1, GNLY, GPR183, GPR65, GZMA, GZMB, GZMH, HAVCR2, HIF1A, HLA-C, HLA-DMA, HLA-DMB, HLA-DPA1, HLA-DPB1, HLA-DQA1, HLA-DQB1, HLA-DRA, HMGB2, ICOS, IER5, IFNG, IFNGR1, IKZF3, IL10RA, IL12RB1, IL2RG, IL32, IRF2, IRF4, ITGA4, ITGAE, ITGAL, ITGB2, ITGB7, JAK1, JUNB, KLRB1, KLRD1, KLRK1, KRAS, LAMP1, LAP3, LAT, LAYN, LCK, LCP2, LGALS1, LGALS3, MAPK1, MCM2, MKI67, MYC, NAMPT, NCOR2, NFKBIA, NKG7, NR4A1, PCID2, PCLAF, PCNA, PDCL3, PDIA4, PDIA6, PFN1, PGM1, PIK3IP1, PRF1, PSEN1, PTEN, PTPN11, PTPN22, PTPN6, PTTG1, PTTG2, RAF1, RBPJ, RELA, RGS1, S100A10, SELPLG, SIRPG, SLC2A3, STAT1, STAT5A, STAT6, TAGAP, TAP1, TGFBR2, TGIF1, THEMIS, TIFA, TIGIT, TK1, TNFAIP8, TNFSF10, TOP2A, TOX, TRAT1, TRIB2, TSPAN5, TYK2, TYMS, UBE2C, VSIR, XCL2, ZBTB32, ZFP36L1, ZFP36L2, ZNF683
